Source: Rummagene, which extracts columns of genes from supplementary tables. Genes are given as human symbols even where the study used another organism, and not in the table's order.

Genes (1027): ABCF1 ABCF3 ACACA ACADSB ACE ACIN1 ACTG1 ACTL6A ACTN1 ACTR5 ACTR8 ACVR2B ACYP1 ADAM22 ADAMTSL4 ADCK1 ADD1 ADORA3 ADRA2A AGTRAP AHDC1 AHNAK AHNAK2 AIM2 AIRE AKR7A2 AKT1 AKT2 ALDH18A1 ALDH1A1 ALKBH1 ALKBH5 ALPL AMACR AMBRA1 ANAPC2 ANGPTL1 ANK3 ANKRD1 ANKRD17 ANKRD30A ANKRD35 AP1M1 AP5Z1 APEX1 APOE AR AREL1 ARHGEF5 ARHGEF6 ASH1L ASH2L ATF2 ATG2B ATMIN ATP11B ATP1B1 ATP2B1 ATP5F1D ATP5MJ ATR ATRIP ATRX ATXN1 AURKB AURKC AXL BABAM2 BACH2 BAG3 BAG5 BAK1 BAP1 BARD1 BAZ1A BAZ1B BCL2L11 BCL2L12 BCL2L14 BCL9L BCLAF1 BCOR BDH2 BDKRB2 BEND3 BIRC2 BIRC6 BLM BLNK BMAL1 BMP10 BMP15 BMP6 BMPR1A BMPR2 BNIP3 BOD1L1 BPIFA1 BPIFA3 BPIFB3 BPIFB6 BPIFC BPTF BPY2 BRDT BRF1 BSDC1 BSG BUB1 BUB1B C10orf53 CALM1 CALM2 CANX CARF CASP7 CASZ1 CAT CBL CBX2 CBX4 CCAR2 CCDC6 CCDC85C CCDC88A CCN4 CCNA2 CCNB1 CCNB2 CCND1 CCNF CCNK CCNT2 CCT6A CCT7 CD1D CD226 CD247 CD2AP CD44 CDC20 CDC25C CDC42BPA CDC42BPB CDC5L CDCA7L CDK1 CDK12 CDK18 CDK2 CDK4 CDK5RAP3 CDKN1C CDYL2 CEACAM1 CEBPB CENPE CEP128 CEP131 CEP164 CEP170B CEP250 CEP295 CES1 CHAMP1 CHD1 CHD1L CHD2 CHD3 CHD4 CHD8 CHDH CIC CINP CKB CLEC3A CLMP CLSPN CLU CMKLR1 CNOT6 COASY COBL COCH COL27A1 COL6A3 COLGALT2 COPA COQ6 CPXCR1 CREB1 CREB3 CRMP1 CSNK2A1 CSNK2A2 CSRP1 CST3 CSTF3 CTBP1 CTPS1 CUL2 CUL4A CUL5 CXCL12 CXCR4 CXXC5 DCLRE1B DCUN1D1 DDIT3 DDX21 DDX24 DDX25 DDX39B DDX55 DEFB118 DEK DGLUCY DHTKD1 DHX15 DHX29 DHX35 DHX9 DICER1 DIDO1 DIP2A DIS3 DISP2 DKC1 DLAT DLGAP5 DNA2 DNAL1 DNMT1 DNMT3A DNMT3B DOCK1 DOT1L DSP DST DTL DYNC1H1 E2F6 E2F7 E2F8 ECHS1 EDA EEPD1 EFNB2 EGLN3 EGR2 EHMT1 EHMT2 EI24 EIF2B2 EIF2S2 EIF4B EIF4G1 EIF5 ELAC2 ELL ELOC EME2 EML3 ENPP3 ENTPD5 ENTREP3 EP400 EPB41 EPB41L3 EPC2 EPHX1 EPRS1 ERGIC2 ERH ERLIN2 ERP44 ESCO2 ESPL1 ESYT2 ETV6 EVA1A EVL EWSR1 EXD2 EXO1 EXO5 EYA3 F10 F2 F5 FAM47A FAM47B FAM47C FAN1 FANCD2 FANCI FAS FBLN5 FBP1 FBXO11 FBXO42 FCF1 FEZ1 FGB FGF10 FGFR2 FKBP10 FLNA FLNC FMNL1 FNDC4 FNIP2 FOXC1 FOXK1 FOXL1 FOXM1 FOXN3 FRYL FUS GALC GAPDH GBP2 GC GDI2 GEMIN2 GIMAP4 GINS1 GLRX5 GMEB1 GNAS GNB4 GNE GNL1 GOLGA5 GPATCH2L GPN1 GRAP2 GRIN2B GRIN2D GSKIP GSTM1 GSTM2 GTF2A1 GTF2B GTF2F2 GTF2H1 GTF2H2 GTF2H4 GTSE1 H1-2 H1-5 H2AX HAUS6 HDAC1 HDAC4 HDAC7 HDGF HDGFL2 HELB HERC2 HEYL HIRA HLA-A HLA-DRA HMBOX1 HMCN1 HMGA1 HMGN2 HMMR HNRNPA1 HNRNPAB HNRNPD HNRNPK HNRNPUL1 HS1BP3 HSD3B7 HSF1 HSP90AA1 HSP90AB1 HSPB1 HTATIP2 HTRA1 HUWE1 IARS2 IFI16 IFNA10 IFNA14 IFNA16 IFNA17 IFNA2 IFNA21 IFNA4 IFNA5 IFNA6 IFNA7 IFNA8 IFT43 IGF1R IKBKB IKBKG IKZF3 IL18 ILF3 INO80B INO80D INS IP6K3 IPO4 IPO8 IQGAP1 IRF2BPL IRF3 IRS1 IRX4 ISG15 ITCH ITGB5 ITPR1 IVNS1ABP IZUMO2 JCAD JMJD1C JUN KBTBD12 KDM1A KDM3A KDR KHDC3L KIAA2013 KIF14 KIF16B KIF20A KIF23 KIF26A KIF2C KIT KLC1 KLC3 KLF2 KMT2A KMT5C KNL1 KPNA2 KRIT1 KRT14 KRT18 KRT71 KRT8 KRT81 LAMA2 LAMA5 LAMC1 LAMTOR5 LDHA LGALS1 LGR4 LIG1 LIG3 LIM2 LIN52 LIN9 LLGL2 LMNA LMNB1 LMNB2 LMO2 LMOD1 LPAR1 LRBA LRP1 LRP1B LRPPRC LRRC47 LTF LYSET MAD2L2 MAGEA11 MAP1B MAP1S MAP2 MAP2K4 MAP2K6 MAP3K20 MAPK14 MAPK1IP1L MAPK8 MAPK9 MAPKAPK2 MARCKS MARCKSL1 MARK3 MAST3 MATR3 MAX MC1R MCC MCL1 MCM2 MCM6 MCMBP MDC1 MDM2 MED1 MED21 MED28 MEIS1 MEPCE MET MEX3D MFAP1 MFN1 MICALL1 MIF MKI67 MLH3 MME MMP2 MMRN1 MMRN2 MOV10L1 MRPS35 MS4A13 MSH6 MTA1 MTA3 MTHFR MTHFSD MTMR1 MTMR10 MTOR MUC4 MYC MYEF2 MYH9 MYO18A MYO5C MYT1 NAA30 NAE1 NANOG NAV2 NCAPD2 NCK2 NCKAP1 NCOA3 NCOA6 NCOR1 NCOR2 NDRG2 NDUFA13 NEK1 NEK9 NET1 NFATC1 NFATC2 NFIA NFIB NFYC NIPBL NIPSNAP1 NISCH NOP56 NOS2 NOS3 NOTCH1 NOTCH2 NOTCH3 NOXRED1 NPAS2 NPM1 NR2C2 NR4A1 NR4A2 NRBF2 NRBP1 NRBP2 NRG1 NUCKS1 NUCLEOLIN NUGGC NUMB NUP107 NUP153 NUP88 NUSAP1 NXF2 OASL OBSCN OR10A2 OR10A5 OR10S1 OR10X1 OR10Z1 OR13C3 OR1A1 OR1A2 OR1B1 OR1E1 OR1E2 OR1L6 OR1N2 OR2D2 OR2D3 OR2F1 OR2J2 OR2L3 OR2T1 OR2T10 OR2T12 OR2T2 OR2T27 OR2T33 OR2T4 OR2T5 OR2W1 OR3A1 OR4C11 OR4C3 OR4D10 OR51B6 OR51T1 OR52A5 OR52L1 OR52R1 OR56A4 OR56B1 OR5M1 OR5M10 OR5P2 OR5P3 OR5T1 OR5T3 OR5W2 OR6A2 OR7D4 OR7G2 OR9Q2 ORC6 OSGIN1 OXA1L P2RY10 P4HA2 PACS2 PADI3 PADI4 PAK2 PALM2AKAP2 PARG PARP1 PARP2 PARP3 PARP4 PBRM1 PBXIP1 PCBP1 PCDH7 PCDHB10 PCGF3 PCK2 PCM1 PCNA PCOLCE PCYT1A PDCD4 PDCD6IP PDE1C PDLIM7 PDS5B PEX19 PFAS PFKP PHACTR2 PHF1 PHGDH PHKA1 PIF1 PIK3CG PIK3R1 PITRM1 PLEC PLEKHA7 PLEKHA8 PLEKHG3 PLEKHS1 PLK1 PLK4 PLOD1 PLPBP PML PMP2 PMS1 PMS2 PNPT1 POLA2 POLD2 POLD3 POLK POLN POLR2A POLR2D POLR2J POLR2L POMT2 POTEB POTED POTEG POTEH POU2AF3 PPARGC1A PPFIA1 PPFIBP1 PPM1B PPP1R12A PPP1R13B PPP1R13L PPP1R21 PPP1R8 PPP2R5C PPP4R2 PRC1 PRKAR1A PRKDC PROB1 PROX2 PRP4K PRPF8 PRRC2C PSD PSEN1 PSIP1 PSMA5 PSMB10 PSMB4 PSMC1 PSMC2 PSMC4 PSMC6 PSMD7 PSME1 PSME3 PSMF1 PTEN PTGES3 PTMS PTPN13 PTPRN2 PTTG1 PUS1 RAB6B RABGAP1 RAD1 RAD17 RAD18 RAD50 RAD51 RAF1 RALGPS2 RAPH1 RB1 RBBP4 RBL1 RBM14 RBM45 RBMS1 RBMS2 RBPJ RCC2 RCN2 REEP3 REPS1 RFC1 RHOB RHOBTB1 RIF1 RIGI RIN3 RLF RNF111 RNF113A RNF145 RNF2 RNF4 RNF7 ROBO4 ROCK1 RPA1 RPA3 RPGRIP1L RPL9 RPN2 RPS27L RPS6KA1 RPS6KA5 RPS6KA6 RRAGB RREB1 RRM2 RSF1 RTKN2 RUNX1 SACK1D SATB2 SBF2 SCAF1 SCARF2 SCMH1 SDC2 SEC14L1 SEC16A SEC23A SEC24C SEC61B SEC63 SEL1L SEMA4C SERBP1 SERPINA3 SETD3 SETD5 SF3B1 SFPQ SH3GL3 SH3RF1 SHISA5 SIK3 SIN3A SINHCAF SIPA1 SIPA1L1 SKAP1 SLBP SLC17A6 SLC18A3 SLC22A12 SLC22A13 SLC22A24 SLC22A25 SLC22A6 SLC22A8 SLC22A9 SLC25A12 SLC25A13 SLC25A2 SLC25A31 SLC2A2 SLC2A7 SLC32A1 SLC34A1 SLC36A3 SLC39A12 SLC39A9 SLC4A10 SLC6A15 SLC6A18 SLC6A5 SLC6A7 SLC7A13 SLC9A1 SLCO1B1 SLCO6A1 SLF2 SLIRP SLK SMARCA2 SMARCA4 SMARCC1 SMC3 SNRNP200 SNTB1 SNW1 SNX17 SORBS2 SORCS1 SOX4 SP1 SP4 SPECC1L SPEN SPP1 SPRED2 SPTAN1 SRC SREBF2 SRRM1 SRRM2 SRRT SRSF5 SSRP1 SSX3 SSX5 SSX7 STAT5A STIM1 STK32C STK39 STX18 SUMO1 SUZ12 SVIL SYCP1 SYK SYNE1 SYNJ2BP SYT11 TAAR8 TAAR9 TAGLN2 TAOK1 TAS2R13 TAS2R39 TAS2R43 TAS2R46 TAS2R50 TAS2R7 TBC1D4 TCEA1 TCF4 TDG TDP1 TDRD9 TENT4B TFDP1 TFIP11 TGFB3 TGFBR2 TGIF2 TGIF2LX TGIF2LY THADA THBS1 THRAP3 TICRR TINF2 TIRAP TJP1 TJP3 TK2 TLE1 TLE3 TLK2 TMED10 TMED8 TMEM17 TMEM174 TMEM67 TMPO TMPRSS11B TMX1 TNIK TNKS TOP1 TOP2A TOP2B TOP3A TOPBP1 TOX4 TP53BP1 TPR TRAF3 TRIM39 TRIM68 TRIP11 TRIP12 TRMT61A TRPM1 TRPM5 TRPV1 TRRAP TTC39C TTC7B TTN TXLNA UBA6 UBALD2 UBE2C UBE2K UBE2Q1 UBE2T UBE2V2 UBR3 UBR4 UBR5 UBR7 UBXN1 UCHL1 UHRF1 USP2 USP22 USP28 USP34 USP47 USP7 UVSSA VDAC1 VDAC3 VIM VN1R4 VPS4B VRK1 WAC WARS1 WDR20 WDR33 WIZ WNK1 WRN XPC XPNPEP2 XRCC1 XRCC3 XRN2 YAP1 YBEY YBX3 YTHDF2 YY1 ZDHHC17 ZDHHC24 ZFYVE21 ZMAT3 ZMPSTE24 ZMYND11 ZMYND8 ZNF410 ZNF512 ZNRF4 ZWINT
Column: mmc4.xlsx-Genes-Human_NCBI_Symbol
Caption: (shRNA) library targeting the identified 891 candidate genes plus 133 non-essential genes as controls (**Table S4**)  Table S4. List of genes used for in vitro loss-of-function screens and shRNA sequences designed to target each gene, related to Figure 4

Genes (126): ANKRD30A BMP10 BMP15 BPIFA1 BPIFA3 BPIFB3 BPIFB6 BPIFC BPY2 BRDT C10orf53 CLEC3A CPXCR1 DEFB118 FAM47A FAM47B FAM47C IFNA10 IFNA14 IFNA16 IFNA17 IFNA2 IFNA21 IFNA4 IFNA5 IFNA6 IFNA7 IFNA8 INS IZUMO2 KHDC3L LIM2 LOC102723502 MAGEA11 MS4A13 OR10A2 OR10A5 OR10S1 OR10X1 OR10Z1 OR13C3 OR1A1 OR1A2 OR1E1 OR1E2 OR1L6 OR1N2 OR2D2 OR2D3 OR2F1 OR2J2 OR2L3 OR2T1 OR2T10 OR2T12 OR2T2 OR2T27 OR2T33 OR2T4 OR2T5 OR2W1 OR3A1 OR4C11 OR4C3 OR4D10 OR51B6 OR51T1 OR52A5 OR52L1 OR52R1 OR56A4 OR56B1 OR5M1 OR5M10 OR5P2 OR5P3 OR5T1 OR5T3 OR5W2 OR6A2 OR7D4 OR7G2 OR9Q2 POTEB POTEB3 POTED POTEH POTEM SLC17A6 SLC18A3 SLC22A12 SLC22A13 SLC22A24 SLC22A25 SLC22A6 SLC22A8 SLC22A9 SLC25A2 SLC25A31 SLC2A2 SLC2A7 SLC32A1 SLC34A1 SLC36A3 SLC39A12 SLC6A18 SLC6A5 SLC6A7 SLC7A13 SLCO1B1 SLCO6A1 SSX3 SSX5 SSX7 TAAR8 TAAR9 TAS2R13 TAS2R39 TAS2R43 TAS2R46 TAS2R50 TAS2R7 TGIF2LX TGIF2LY TMEM174 VN1R4
Column: mmc4.xlsx-Genes-Gene_stable_ID

Genes (1009): ABCF1 ABCF3 ACACA ACADSB ACE ACIN1 ACTG1 ACTL6A ACTN1 ACTR5 ACTR8 ACVR2B ACYP1 ADAM22 ADAMTSL4 ADCK1 ADD1 ADORA3 ADRA2A AGTRAP AHDC1 AHNAK AHNAK2 AIM2 AIRE AKR7A2 AKT1 AKT2 ALDH18A1 ALDH1A1 ALKBH1 ALKBH5 ALPL AMACR AMBRA1 ANAPC2 ANGPTL1 ANK3 ANKRD1 ANKRD17 ANKRD30A ANKRD35 AP1M1 AP5Z1 APEX1 APOE AR AREL1 ARHGEF5 ARHGEF6 ASH1L ASH2L ATF2 ATG2B ATMIN ATP11B ATP1B1 ATP2B1 ATP5F1D ATP5MJ ATR ATRIP ATRX ATXN1 AURKB AURKC AXL BABAM2 BACH2 BAG3 BAG5 BAK1 BAP1 BARD1 BAZ1A BAZ1B BCL2L11 BCL2L12 BCL2L14 BCL9L BCLAF1 BCOR BDH2 BDKRB2 BEND3 BIRC2 BIRC6 BLM BLNK BMAL1 BMP10 BMP15 BMP6 BMPR1A BMPR2 BNIP3 BOD1L1 BPIFA1 BPIFA3 BPIFB3 BPIFB6 BPIFC BPTF BRDT BRF1 BSDC1 BSG BUB1 BUB1B C10orf53 CALM1 CALM2 CANX CARF CASP7 CASZ1 CAT CBL CBX2 CBX4 CCAR2 CCDC6 CCDC85C CCDC88A CCN4 CCNA2 CCNB1 CCND1 CCNF CCNK CCNT2 CCT6A CCT7 CD1D CD226 CD247 CD2AP CD44 CDC20 CDC25C CDC42BPA CDC42BPB CDC5L CDCA7L CDK1 CDK12 CDK18 CDK2 CDK4 CDK5RAP3 CDKN1C CDYL2 CEACAM1 CEBPB CENPE CEP128 CEP164 CEP170B CEP250 CEP295 CES1 CHAMP1 CHD1 CHD1L CHD2 CHD3 CHD4 CHD8 CHDH CIC CINP CKB CLEC3A CLMP CLSPN CLU CMKLR1 CNOT6 COASY COBL COCH COL27A1 COL6A3 COLGALT2 COPA COQ6 CPXCR1 CREB1 CREB3 CRMP1 CSNK2A1 CSNK2A2 CSRP1 CST3 CSTF3 CTBP1 CTPS1 CUL2 CUL4A CUL5 CXCL12 CXCR4 CXXC5 DCLRE1B DCUN1D1 DDIT3 DDX21 DDX24 DDX25 DDX55 DEFB118 DEK DGLUCY DHTKD1 DHX15 DHX29 DHX35 DHX9 DICER1 DIDO1 DIP2A DIS3 DISP2 DKC1 DLAT DLGAP5 DNA2 DNAL1 DNMT1 DNMT3A DNMT3B DOCK1 DOT1L DSP DST DTL DYNC1H1 E2F6 E2F7 E2F8 ECHS1 EDA EEPD1 EFNB2 EGLN3 EGR2 EHMT1 EHMT2 EI24 EIF2B2 EIF2S2 EIF4B EIF4G1 EIF5 ELAC2 ELL ELOC EME2 EML3 ENPP3 ENTPD5 ENTREP3 EP400 EPB41 EPB41L3 EPC2 EPHX1 EPRS1 ERGIC2 ERH ERLIN2 ERP44 ESCO2 ESPL1 ESYT2 ETV6 EVA1A EVL EWSR1 EXD2 EXO1 EXO5 EYA3 F10 F2 F5 FAM47A FAM47B FAM47C FAN1 FANCD2 FANCI FAS FBLN5 FBP1 FBXO11 FBXO42 FCF1 FEZ1 FGB FGF10 FGFR2 FKBP10 FLNA FLNC FMNL1 FNDC4 FNIP2 FOXC1 FOXK1 FOXL1 FOXM1 FOXN3 FRYL FUS GALC GAPDH GBP2 GC GDI2 GIMAP4 GINS1 GLRX5 GMEB1 GNAS GNB4 GNE GNL1 GOLGA5 GPATCH2L GPN1 GRAP2 GRIN2B GRIN2D GSKIP GSTM1 GSTM2 GTF2A1 GTF2B GTF2F2 GTF2H1 GTF2H4 GTSE1 H1-2 H1-5 H2AX HAUS6 HDAC1 HDAC4 HDAC7 HDGF HELB HERC2 HEYL HIRA HLA-A HLA-DRA HMBOX1 HMCN1 HMGA1 HMGN2 HMMR HNRNPA1 HNRNPAB HNRNPD HNRNPK HNRNPUL1 HS1BP3 HSD3B7 HSP90AA1 HSP90AB1 HSPB1 HTATIP2 HTRA1 HUWE1 IARS2 IFI16 IFNA10 IFNA14 IFNA16 IFNA17 IFNA2 IFNA5 IFNA6 IFNA7 IFNA8 IFT43 IGF1R IKBKB IKBKG IKZF3 IL18 ILF3 INO80B INO80D INS IP6K3 IPO4 IPO8 IQGAP1 IRF2BPL IRF3 IRS1 IRX4 ISG15 ITCH ITGB5 ITPR1 IVNS1ABP IZUMO2 JCAD JMJD1C JUN KBTBD12 KDM1A KDM3A KDR KHDC3L KIAA2013 KIF14 KIF16B KIF20A KIF23 KIF26A KIF2C KIT KLC1 KLC3 KLF2 KMT2A KMT5C KNL1 KPNA2 KRIT1 KRT14 KRT18 KRT71 KRT8 KRT81 LAMA2 LAMA5 LAMC1 LAMTOR5 LDHA LGALS1 LGR4 LIG1 LIG3 LIM2 LIN52 LIN9 LLGL2 LMNA LMNB1 LMNB2 LMO2 LMOD1 LPAR1 LRBA LRP1 LRP1B LRPPRC LRRC47 LTF LYSET MAD2L2 MAGEA11 MAP1B MAP1S MAP2 MAP2K4 MAP2K6 MAP3K20 MAPK14 MAPK1IP1L MAPK8 MAPK9 MAPKAPK2 MARCKS MARCKSL1 MARK3 MAST3 MATR3 MAX MC1R MCC MCL1 MCM2 MCM6 MCMBP MDC1 MDM2 MED1 MED21 MED28 MEIS1 MEPCE MET MEX3D MFAP1 MFN1 MICALL1 MIF MKI67 MLH3 MME MMP2 MMRN1 MMRN2 MOV10L1 MRPS35 MS4A13 MSH6 MTA1 MTA3 MTHFR MTHFSD MTMR1 MTMR10 MTOR MUC4 MYC MYEF2 MYH9 MYO18A MYO5C MYT1 NAA30 NAE1 NANOG NAV2 NCAPD2 NCK2 NCKAP1 NCOA3 NCOA6 NCOR1 NCOR2 NDRG2 NDUFA13 NEK1 NEK9 NET1 NFATC1 NFATC2 NFIA NFIB NFYC NIPBL NIPSNAP1 NISCH NOP56 NOS2 NOS3 NOTCH1 NOTCH2 NOTCH3 NOXRED1 NPAS2 NPM1 NR2C2 NR4A1 NR4A2 NRBF2 NRBP1 NRBP2 NRG1 NUCKS1 NUCLEOLIN NUGGC NUMB NUP107 NUP153 NUP88 NUSAP1 OASL OBSCN OR10A5 OR10S1 OR10X1 OR10Z1 OR13C3 OR1A1 OR1A2 OR1B1 OR1E1 OR1E2 OR1L6 OR1N2 OR2D2 OR2D3 OR2F1 OR2J2 OR2L3 OR2T1 OR2T10 OR2T12 OR2T27 OR2T33 OR2T4 OR2T5 OR2W1 OR3A1 OR4C11 OR4C3 OR4D10 OR51B6 OR51T1 OR52A5 OR52L1 OR52R1 OR56A4 OR56B1 OR5M1 OR5M10 OR5P2 OR5P3 OR5T1 OR5T3 OR5W2 OR6A2 OR7D4 OR7G2 OR9Q2 ORC6 OSGIN1 OXA1L P2RY10 P4HA2 PACS2 PADI3 PADI4 PAK2 PALM2AKAP2 PARG PARP1 PARP2 PARP3 PARP4 PBRM1 PBXIP1 PCBP1 PCDH7 PCDHB10 PCGF3 PCK2 PCM1 PCNA PCOLCE PCYT1A PDCD4 PDCD6IP PDE1C PDLIM7 PDS5B PEX19 PFAS PFKP PHACTR2 PHF1 PHGDH PHKA1 PIF1 PIK3CG PIK3R1 PITRM1 PLEC PLEKHA7 PLEKHA8 PLEKHG3 PLEKHS1 PLK1 PLK4 PLOD1 PLPBP PML PMP2 PMS1 PMS2 PNPT1 POLA2 POLD2 POLD3 POLK POLN POLR2A POLR2D POLR2L POMT2 POTED POTEG POTEH POU2AF3 PPARGC1A PPFIA1 PPFIBP1 PPM1B PPP1R12A PPP1R13B PPP1R13L PPP1R21 PPP1R8 PPP2R5C PPP4R2 PRC1 PRKAR1A PRKDC PROX2 PRP4K PRPF8 PRRC2C PSD PSEN1 PSIP1 PSMA5 PSMB10 PSMB4 PSMC1 PSMC2 PSMC6 PSMD7 PSME1 PSME3 PSMF1 PTEN PTGES3 PTMS PTPN13 PTPRN2 PTTG1 PUS1 RAB6B RABGAP1 RAD1 RAD17 RAD18 RAD50 RAD51 RAF1 RALGPS2 RAPH1 RB1 RBBP4 RBL1 RBM14 RBM45 RBMS1 RBMS2 RBPJ RCC2 RCN2 REEP3 REPS1 RFC1 RHOB RHOBTB1 RIF1 RIGI RIN3 RLF RNF111 RNF113A RNF145 RNF2 RNF4 RNF7 ROBO4 ROCK1 RPA1 RPA3 RPGRIP1L RPL9 RPN2 RPS27L RPS6KA1 RPS6KA5 RPS6KA6 RRAGB RREB1 RRM2 RSF1 RTKN2 RUNX1 SACK1D SATB2 SBF2 SCAF1 SCARF2 SCMH1 SDC2 SEC14L1 SEC16A SEC23A SEC24C SEC61B SEC63 SEL1L SEMA4C SERBP1 SERPINA3 SETD3 SETD5 SF3B1 SFPQ SH3GL3 SH3RF1 SHISA5 SIK3 SIN3A SINHCAF SIPA1 SIPA1L1 SKAP1 SLBP SLC17A6 SLC18A3 SLC22A12 SLC22A13 SLC22A24 SLC22A25 SLC22A6 SLC22A8 SLC22A9 SLC25A12 SLC25A13 SLC25A2 SLC25A31 SLC2A2 SLC2A7 SLC32A1 SLC34A1 SLC36A3 SLC39A12 SLC39A9 SLC4A10 SLC6A15 SLC6A18 SLC6A5 SLC6A7 SLC7A13 SLC9A1 SLCO1B1 SLCO6A1 SLF2 SLIRP SLK SMARCA2 SMARCA4 SMARCC1 SMC3 SNRNP200 SNTB1 SNW1 SNX17 SORBS2 SORCS1 SOX4 SP1 SP4 SPECC1L SPEN SPP1 SPRED2 SPTAN1 SRC SREBF2 SRRM1 SRRM2 SRRT SRSF5 SSRP1 SSX3 SSX5 SSX7 STAT5A STIM1 STK32C STK39 STX18 SUMO1 SUZ12 SVIL SYCP1 SYK SYNE1 SYNJ2BP SYT11 TAAR8 TAAR9 TAGLN2 TAOK1 TAS2R13 TAS2R39 TAS2R43 TAS2R46 TAS2R50 TAS2R7 TBC1D4 TCEA1 TCF4 TDG TDP1 TDRD9 TENT4B TFDP1 TFIP11 TGFB3 TGFBR2 TGIF2 TGIF2LX TGIF2LY THADA THBS1 THRAP3 TICRR TINF2 TIRAP TJP1 TJP3 TK2 TLE1 TLE3 TLK2 TMED10 TMED8 TMEM17 TMEM174 TMEM67 TMPO TMPRSS11B TMX1 TNIK TNKS TOP1 TOP2A TOP2B TOP3A TOPBP1 TOX4 TP53BP1 TPR TRAF3 TRIM39 TRIM68 TRIP11 TRIP12 TRMT61A TRPM1 TRPM5 TRPV1 TRRAP TTC39C TTC7B TTN TXLNA UBA6 UBALD2 UBE2C UBE2K UBE2Q1 UBE2T UBE2V2 UBR3 UBR4 UBR5 UBR7 UBXN1 UCHL1 UHRF1 USP2 USP22 USP28 USP34 USP47 USP7 UVSSA VDAC1 VDAC3 VIM VPS4B VRK1 WAC WARS1 WDR20 WDR33 WIZ WNK1 WRN XPC XPNPEP2 XRCC1 XRCC3 XRN2 YAP1 YBEY YBX3 YTHDF2 YY1 ZDHHC17 ZDHHC24 ZFYVE21 ZMAT3 ZMPSTE24 ZMYND11 ZMYND8 ZNF410 ZNF512 ZNRF4 ZWINT
Column: mmc4.xlsx-shRNAs-Gene_Symbols

Paper: PMC10242444
